Gene lists read by software from the paper's tables and supplementary files (Rummagene). Names were converted to human gene symbols, whatever the organism studied; row order is not kept.

Genes (192): ABCC1, ABCC4, ABHD2, ACAD8, ACSL3, ADH1C, ADPRM, AKAP12, ALDH1A3, ALPK2, ANGPT2, ANK1, ANKH, APLN, APPBP2, ARMC12, ASIP, ATAD2, ATRNL1, BHLHA15, C1orf21, CACNG4, CADPS2, CAMKK2, CBLL1, CCDC141, CDC42EP3, CDH5, CDK6, CDYL2, CHRNA2, CLDN8, CROT, CSGALNACT1, CTNNA2, CXCR4, CYP11A1, CYP2U1, CYTH1, DBI, DIPK2A, DSC1, EAF2, ELL2, ELOVL2, ELOVL7, EMP1, ERRFI1, F2RL1, F5, FAM107A, FAM174B, FGD4, FOXD4, FRYL, FYRD1, FZD5, GADD45G, GNB4, GNMT, GRIN3A, HERC3, HMGCR, HOMER2, HPGD, IGF1R, INPP4B, IQGAP2, IQUB, IRS2, JAM3, KCTD3, KLF5, KLHL29, KLK2, KLK3, KLRC2, KRT18, KRT19, KRT8, LAMA1, LAT2, LIFR, LONRF1, LOX, LPAR3, LRIG1, LRRFIP2, MAF, MAK, MALT1, MBOAT2, MERTK, MICAL1, MNMIP1, MOGAT2, MPHOSPH9, MTMR9, MYBPC1, MYOF, NAT1, NBL1, NCAPD3, NDFIP2, NDRG1, NFKBIA, NKX3-1, NNMT, NPPC, NR4A1, ODC1, OR5B2, ORC5, ORM1, ORM2, OTULINL, PACS1, PAK1IP1, PER1, PGC, PIK3AP1, PKP1, PLA2G4E, PLPP1, PMEPA1, PNLIP, PNLIPRP3, PPFIBP1, PRAG1, PRKCA, PTCRA, PTGER4, PTPRM, PWWP3B, RAB3B, RAB4A, REP15, RFX6, RHOU, RUNX1, SAT1, SDK1, SDR9C7, SELENOP, SGK1, SLC15A2, SLC16A6, SLC26A3, SLC2A3, SLC35F2, SLC38A4, SLC39A10, SLC41A1, SLC45A3, SMS, SNAI2, SOCS2, SORD, SPDEF, SPOCK1, ST6GALNAC1, STEAP4, STK17B, STK39, SWT1, SYNJ1, TARP, TBC1D1, TBC1D8, TBX15, TG, TGM2, TMCC3, TMEM100, TMEM79, TMPRSS2, TNFAIP3, TNFAIP8, TPD52, TRIM36, TRPM8, TUBA3D, TUBA3E, UBE2J1, UGT2B28, VGF, WIPI1, WNT7B, WWTR1, XKR5, ZBTB10, ZNG1A
Column: gb-2012-13-10-r88-S2.xlsx-Supplemental_Table_4-Up-regulated
Caption: clustered according to hormone treatment status (Figure S3A in Additional file 1). Using edgeR [3**2**]  Additional file 2Table S4 detailing RefSeq genes identified as differentially expressed in response to androgen receptor activation by mRNA-seq. mRNA from three biological replicates of LNCaP and three biological replicates of LNCaP-induced was extracted and sequenced. Genes differentially regulated by AR activation were determined using edgeR at a threshold of FDR < 0.05  Click here for file

Genes (126): ABCA1, ABCA12, ABCG1, ABTB2, ACKR3, ACTRT3, ADRA1A, ADRA2C, ALX4, AMIGO2, ANKRD16, APOL4, ARHGAP20, BDKRB2, BEST1, BMF, C1QTNF6, CACNA1G, CBLN2, CCDC83, CCNO, CD200, CD55, CDH26, CERK, CIROZ, CNGA1, COL16A1, COL3A1, COL5A2, COL9A2, CSRNP3, DAB1, DGKH, DIPK2B, EDN2, FAM184B, FFAR2, FYN, GASK1A, GASK1B, GPR63, GRAMD1C, GRB10, HEPACAM, HEPN1, HOXA11, HOXA3, HOXA5, HOXB6, HOXC12, HOXC13, HOXC8, HOXC9, IL1RN, KCNK5, KLHL32, KRT20, LHX9, LIPH, LRIG3, LRRC4C, LRRN1, LRRTM3, MAB21L4, MACIR, MAN1A1, MANEA, MCTP1, MGAT3, MID1, MPP1, MYT1, NATD1, NCOA7, NDP, NFATC2, NR4A2, NTN4, OPRK1, OSR2, PAX1, PKIB, PLA2G2F, PLD1, PLEKHS1, PMP22, PRSS23, PTPRB, RASL11A, RASSF5, RFX3, RNF43, ROR2, RTN4RL1, SAMD4A, SCGB2B2, SLC30A10, SLC5A1, SLC6A20, SLC7A5, SOX11, SPTLC3, SRGAP3, SRMS, SSTR5, ST6GALNAC5, SYTL2, TAFA2, TGM3, TGM6, TINAGL1, TLE3, TMEM144, TNFSF15, TRIB1, TRIM29, TSHZ3, TSLP, TULP4, VWA2, WNT2B, WSCD1, ZBTB43, ZIC2, ZNF703
Column: gb-2012-13-10-r88-S2.xlsx-Supplemental_Table_4-Down-regulated

Paper: PMC3491416
